Paper: PMC4217173
Source: Rummagene, which extracts columns of genes from supplementary tables. Genes are given as human symbols even where the study used another organism, and not in the table's order.

Column: peerj-02-618-s005.xlsx-A_ALL_EC_TF-Official_Gene_Symbol
Caption: factors OCT4 and SOX2 were present as hubs and part of the EC/TF interface (**Table S4A**)  The complete list of candidatesEach protein is identified by its corresponding EntrezGene ID, gene acronym and full gene name. ‘Transcriptome’ column: transcriptome(s) or sub-transcriptome containing the corresponding mRNA (Endo: endothelial cell; F, fibroblast; Mix, mixture of hESC-derived cells). A colour code is applied to aid recognition of each transcriptome and sub-transcriptome (see the Legend sheet). GO term column: GO terms found during the GO term analysis (CA, cell adhesion; CC, cell cycle; CCo, cell communication; CS, cytoskeleton; J, cell junction; EC, extracellular part; HS, heparan sulfate binding proteins; TF, transcription factor related part). “Hubs” column: indicates the number of edges associated with each hub protein. ‘S/C’ and ‘EC/TF’ columns: indicates if a protein is in the specific/common interface or extracellular/transcription factor interface respectively. (A) the longest ALL_EC+TF list of candidates, (B) the random list, (C) the ALL_EC list, (D) the C+S_EC+TF list and (E) the shortest C+S_EC list of candidate proteins, in which C, common part and S, specific part. (Excel file)  Click here for additional data file
Genes (387): MMP9, TLN1, TCF7L2, FOXO1, CEL, FGF4, KITLG, TMPRSS2, LAMB1, TAF1A, ITGAV, STAT2, NODAL, LEPR, APP, LPL, SOX7, MED18, GDF15, TAF9B, YBX1, HMGA1, IGFBP3, STAT3, ADAM17, MED14, VEGFC, CNOT7, PML, STAT1, EDF1, BMPR2, IL6, TMEFF2, DDR1, MAX, GTF2H4, MAPK1, TFAP2A, ATF6, FGFR1, KDM5A, CD44, PLAT, PRKDC, HNRNPU, FLNA, SMAD7, MED16, CCL26, PA2G4, ABCG2, NFE2L2, PMF1, PSEN1, RPS6KB1, TAF8, GPX7, YY1, ACTN4, H3-3A, MET, CTSL, IVNS1ABP, FOS, PRPF6, TIMP2, GTF2H1, CER1, CCNH, CDK7, MYC, IL6ST, PLA2G4B, MYDGF, CITED2, NME1-NME2, SAP30, SMARCA2, PSMC3, FGFR2, TXN, CXCL12, L3MBTL1, HSPB1, ZSCAN32, MUC1, CCN1, BMP2, INHBA, LAMA4, ITGB1, FOXH1, PAFAH1B1, RPTOR, TAF1, CREM, LAMA2, IL6R, PSEN2, TFE3, SP1, TGFB1, TNFSF11, WNT3, NAA15, TEK, NCOA6, MED7, EDN1, SUFU, PLA2G12A, MAML3, HDAC3, LIPG, ENO1, CTNNB1, HABP4, LAMA1, MAPT, TAF9, MICA, ARID4A, ACVR1B, SDC4, ATF3, RBPJ, CHD4, HCFC1, PLAU, ETS1, ZNF274, STAT6, FZD10, VEGFA, SIN3A, DKK1, NCOA1, ARNT2, PLXNB1, PLAUR, CDH8, MITF, TAF5, APBB2, ENTPD6, STX4, CDK2, C1D, MED12, NPPB, POU2F1, TNFRSF11B, GTF2A2, FGF19, TTN, SAP18, FOXA3, THBS1, SNCA, ARRB1, NFKBIA, DAG1, BGLAP, CD40, TFDP2, HDAC9, YWHAZ, CYCS, YWHAB, EPAS1, NCOR1, HDGF, MED19, WIF1, EGFR, COL11A1, NME1, PLSCR1, ELF2, KDR, CXCR4, IGSF5, CALCA, SMAD9, CXCL8, LNPEP, MED8, IL1B, TAF6L, LMO4, USP7, GTF2H3, WDR1, MED20, ALDOA, CALM1, TNFRSF1A, TBL1XR1, TP53BP1, ITGA5, CAV1, MED17, NRP1, TADA3, GTF2B, KMT5A, ETS2, PYCARD, MED21, CCL2, ZNF24, FAS, EOMES, EPN1, GTF2A1, ARNT, LPAR1, FGG, AFP, GTF2F1, VCAN, NOTCH2, NFX1, LGALS3, ATF7, GATA2, NR3C1, ENPP1, TAF1B, URI1, MED13, JAM3, SORT1, EP300, LZTS1, FGFR3, TBL1X, HDAC4, CDK4, BCL10, IDE, UBE2L3, TAF3, TFRC, CALR, SIRT1, CSNK2B, COL1A2, FAF1, RLIM, MED27, TFDP1, JUP, MNAT1, SMARCA4, HIRA, SMAD4, SNF8, SMAD3, NOTCH3, PLA2G3, APOE, MMP14, NFKB2, GNAS, CLU, SERPINE1, RXRA, TGFB1I1, SORBS3, TAF10, SOX2, ITGA6, MED23, JUN, MED30, TRIB3, LEF1, GLIPR1, SUMO1, VHL, NFATC1, WNT5A, TRIB1, SRSF2, TP53, COL18A1, LRPAP1, SFRP2, FZD1, DMD, ENPP2, A2M, LGALS1, ADM, IGFBP5, SNAI2, NFYC, CREBBP, SLC11A2, FGF18, MED1, ACTN1, EPOR, TIMP1, NBL1, CTSD, B2M, CENPF, SMAD2, ARHGAP35, CBL, PFDN5, CD74, TGFA, PEBP1, FSTL1, TRRAP, FST, NT5E, KLKB1, TAF12, DGKQ, BDNF, PPARGC1A, ERBB3, GSK3B, SFRP1, DST, AHCTF1, SMAD6, GTF2H2, FGF7, ELF3, WFS1, LIFR, SUB1, PITX2, INHBE, ACVR2B, MAML2, LAMC2, TCF3, MED6, FLT1, BTG2, PIAS1, AR, COL1A1, MED11, NFATC3, C1QBP, SIRT2, MAP2K2, BMP7, POU5F1, KIT, FGFR4, CTBP1, SUPT4H1, SFN, PRKCB, NFYA, NECTIN2, TAF13, BRCA1, INSR, MLLT10, RUNX2, RELA, ERBB2, SUPT3H, H4C1, FN1, TAF11, HSPD1, FGF2, DLL1, STRN3, JAZF1, HMGB1, SERPINI1, SMAD5, ZFHX3, RB1, TGFB2

Column: peerj-02-618-s005.xlsx-B_Random_ALL_EC_TF-Official_Gene_Symbol
Genes (581): CHRDL1, BCL6, DKK1, EGFR, FGF12, COL11A1, NRP1, BDNF, CTSB, BHLHE40, PSMD9, INHBC, SNAI2, LDLR, CHD4, IL6ST, CALR, FOXH1, SOX9, SIRT2, SMARCB1, GAL, MECP2, IL6R, TCF7L2, COL6A2, BMP7, PLA2G3, TGFB1, WWP2, PSEN2, WNT3, HDGF, MED13, MAML2, STAT1, HDAC4, HDAC8, MED8, MTA1, MGA, SP1, ANXA1, CTSK, PITX2, TTN, SNAPC5, SLC11A2, GPC3, STAT3, TMEFF2, FGG, VEGFA, MET, MMP14, F8, VEGFC, CBL, MED23, GNAS, JDP2, LRP2, NID2, ADAM17, PCSK9, YY1, H4C1, ZNF274, PRNP, BTG2, RORA, MEF2A, LGALS1, EPOR, PLA2G4B, HTT, SUFU, SORT1, RLIM, TAF10, TAF3, IDE, MED30, LEF1, NRXN1, ARRB1, C3, CENPF, ADPGK, MED16, CREB1, MFAP5, NFATC3, SMAD7, EPAS1, NECTIN2, URI1, PLA2G12A, COL6A1, DMD, ACTN1, TGFBR3, PROK2, ARID1B, TADA3, FGF19, FGFR3, RYBP, CYCS, CEBPG, MUC1, NPPB, RELN, HDAC9, HLA-B, IL1B, SUPT3H, MAP2K2, ATF2, NUP62, TFPI, PDGFA, JUN, IGFBP5, WNT5A, CXCL12, NR1D2, SIN3B, TLE5, MAPT, JMY, COL4A6, FZD1, YBX3, ADM, ENO1, ING2, REST, MEGF6, NFATC1, LNPEP, POU2F1, SMAD2, JAG1, CER1, NBN, CTNNB1, DLL1, RUNX2, CDK4, MYC, NTS, NMB, UBE2I, SMARCC1, IGFBP4, TAF8, FZD10, PMF1, FGFR1, SPARC, USP7, LEPR, LEFTY2, NCAM1, SAP30, THBS3, CD74, TAF9B, TP53BP2, LPL, TCF7, PSEN1, NFIA, ST6GAL1, NID1, SREBF2, TFCP2, NBL1, ATF3, PAFAH1B1, CD55, PYCARD, ATF6, PLAU, LTBP1, RNF14, PLA2G7, TNFSF11, TNC, CALM1, SMARCA4, TAF1A, FAS, TMPRSS2, JUP, H3-3A, SMAD6, COL2A1, MED17, HNRNPU, ITGAV, SKIL, ZSCAN32, IVNS1ABP, E2F5, DR1, TP53, SAP18, B2M, TRIB3, PPARGC1B, TFRC, NCOR1, LAMC2, CXCL5, MED6, EDIL3, COL4A2, WDR1, NFKBIA, PRDM1, CEL, BMPR2, FLT1, ARID4A, TFAP2C, SPP1, TLN1, GDF15, SP3, COL3A1, FOXO4, SMAD9, MED31, FGFR4, IRF3, GTF2A1, FLNA, PIAS4, FGF18, ETV6, TSLP, FST, FBN1, TFDP2, SIRT1, ITGA6, CCNH, MED14, HEBP1, ERBB2, GTF2H3, MAX, SRSF2, DGKQ, CCN2, SMARCA2, MED27, MXD1, SIK1, MBD1, EGR1, SUPT4H1, TAF1B, HSPD1, BGLAP, LRPAP1, UBE2L3, TAF9, RELA, TAF12, CTBP1, SMAD5, THBS2, COL6A3, CTSD, PLXNB1, TEAD1, DCN, CREM, MELTF, HMGB1, MED20, JAZF1, ETV5, REL, NOTCH2, NRIP1, C1QBP, COL18A1, GLIPR1, PDGFC, GATA2, CXCL1, ROBO2, MAF, COL5A1, TCF3, ANXA2, LAMA4, IL15, RPS6KB1, YEATS2, MYDGF, RBL1, DIPK2A, MYCBP, TXN, RELB, FSTL1, DPP4, FGF4, BMP2, CXCL14, GTF2A2, DDR1, TIMP3, CITED2, KDR, ZFHX3, THRB, PEBP1, CTSL, GTF3C3, FGF2, NCOA2, LAMA1, ABCG2, TFE3, NFYC, GATAD2B, CBX4, NDFIP1, APP, VHL, CCL2, A2M, STX4, TNFRSF11B, ERBIN, CXCL3, SMAD4, TAF11, GTF2H4, SFRP2, CAV1, PTCH1, INHBE, WIF1, JAM3, AGRN, MED1, SERPINE1, RBL2, THRAP3, RB1, TRRAP, BRCA1, NFYB, PRKCB, AREG, CAV2, PTTG1, CREBBP, NT5E, RPTOR, SNF8, CDA, CBFB, FOS, EP300, CBFA2T2, CA2, PIAS2, ARNT, KITLG, NRG4, HLA-C, ADAM12, LGALS3, LIPG, ENPP1, SMAD3, ADAM10, SIN3A, TNFRSF1A, TAF1, MXD4, LRP8, RUNX1T1, MED21, TLE1, GPX7, INHBA, TGFA, ENPP2, NR2F6, NCOA6, ACVR1B, NLGN1, TBL1XR1, SEMA3C, TCF4, SDC4, LAMB1, COL1A2, MUC20, TAF5, EDN1, HDAC3, ERBB3, MED12, CLU, HSPG2, HIF3A, STRN3, SOX7, SLIT2, ELK1, ELF2, CDH8, MAPK1, PRPF6, FGF7, TFDP1, GTF2H1, GTF2B, TIMP1, MEIS2, IL7, HIPK2, SFRP1, STAT6, NLK, NME1-NME2, WDR77, PLAT, SFN, TAF13, HSPB1, GTF3C2, MMP9, WFS1, ARID1A, GLI2, ALDOA, ESRRG, PIAS1, RBPJ, DST, INSR, ITGA5, PPARGC1A, ITGB1, NR2C2, ADA, YBX1, PENK, CD44, STAT2, CDK7, THBS1, LZTS1, CALCA, EGR2, GTF2H2, PRKDC, IL6, SORL1, YAP1, SMAD1, CSNK2B, NFX1, MED7, AHCTF1, PLAUR, BMAL1, AR, SMARCE1, FOSL1, COL1A1, ACVR2B, B4GALT1, SERBP1, GREM1, PGF, ADORA2B, TP53BP1, NOTCH3, MED18, EDF1, SNCA, CCN1, SUMO1, SKI, YWHAZ, TGIF1, YWHAB, PAPPA, NR2C1, IGFBP3, HABP4, LAMA2, SOX2, TEK, MED11, TGFB1I1, MNAT1, SPEN, FGFR2, ADCYAP1R1, SMARCD2, KLF16, MAML3, VEGFB, CD47, POU5F1, COL5A3, SUB1, TAC1, RXRA, CXCR4, TBL1X, CXCL8, CXCL6, COL5A2, PSMC3, NCOA1, CREB5, GSK3B, ACP3, GATA3, ELF3, FOXO1, ACP6, FOXO3, CCL26, HMGA1, IGSF5, HCFC1, CALCB, TIMP2, NFYA, ACTN4, PTPRJ, GTF2F1, TAF6L, FN1, CDK2, KLKB1, LPAR1, LDB2, WNT6, MITF, NCOA3, DAG1, ELK4, AFP, NR3C1, KIT, ETS1, CARM1, NAA15, APOE, MED19, EPN1, ENTPD6, TRIM28, KAT6A, GTF3C4, JUND, COL4A1, BCL10, NODAL, UBE3A, LMO4, KMT2A, SMARCD1, VCAN, TGFB2

Column: peerj-02-618-s005.xlsx-C_ALL_EC-Official_Gene_Symbol
Genes (188): INSR, WIF1, NECTIN2, PLA2G3, SORT1, LPL, STX4, ADAM17, LRPAP1, FLNA, PSEN2, APP, ACTN4, FGF19, COL1A1, WNT5A, C1QBP, VEGFC, CTSD, H3-3A, GNAS, DST, KLKB1, TXN, GLIPR1, PEBP1, ERBB3, ITGB1, ABCG2, NOTCH2, LGALS3, LAMB1, COL1A2, TLN1, FGF18, IGSF5, CEL, ACVR1B, LPAR1, CXCL8, ENPP1, CALM1, TNFRSF1A, MAPT, SERPINI1, FZD1, DLL1, RPS6KB1, PLA2G12A, FGFR4, PLAT, LIPG, IL6, B2M, MAP2K2, NT5E, CTSL, LAMA2, FGFR1, TGFB2, NOTCH3, DKK1, KITLG, CLU, TTN, INHBE, PYCARD, FAS, ADM, VEGFA, KIT, WDR1, CALR, DMD, LEPR, TGFA, FGF2, PLAUR, TEK, EGFR, HNRNPU, KDR, CAV1, ITGA6, CCL2, NPPB, LNPEP, FGFR3, DAG1, SFN, TGFB1I1, TNFRSF11B, DDR1, H4C1, PSEN1, PAFAH1B1, CYCS, ACTN1, LIFR, SFRP1, BMPR2, TIMP2, TNFSF11, GPX7, LAMA1, IDE, IL1B, CXCR4, FST, COL18A1, FGG, APOE, FN1, ERBB2, NBL1, FZD10, IGFBP3, SLC11A2, CCN1, TMPRSS2, BGLAP, CD44, SERPINE1, HMGB1, HABP4, MUC1, YBX1, EDN1, LAMA4, HSPB1, SFRP2, CDH8, MICA, TMEFF2, HDGF, PLXNB1, ENO1, ENTPD6, ACVR2B, FGF4, IL6ST, ITGA5, FGF7, ENPP2, CALCA, SDC4, FSTL1, IGFBP5, FGFR2, FLT1, COL11A1, TFRC, BMP7, NODAL, THBS1, CD74, TIMP1, LGALS1, EPOR, MET, LAMC2, PLAU, HSPD1, IL6R, PLA2G4B, CCL26, CER1, TGFB1, BMP2, BDNF, AFP, CXCL12, INHBA, SNCA, ITGAV, PMF1, VCAN, CD40, CSNK2B, JAM3, MMP14, A2M, MYDGF, WNT3, GDF15, NRP1, MMP9, ALDOA

Column: peerj-02-618-s005.xlsx-D_C_S_EC_TF-Official_Gene_Symbol
Genes (155): FLT1, COL11A1, FSTL1, SMARCA2, TAF1A, DMD, WFS1, LAMA4, FGFR4, URI1, HMGB1, PML, SMAD6, THBS1, WIF1, TEK, LAMA1, INHBA, CCL26, GPX7, CD44, TCF3, BDNF, COL1A1, CALCA, ERBB3, TNFSF11, KLKB1, EDF1, ADM, JAM3, JAZF1, TGFB1, ARNT2, PLXNB1, ABCG2, GTF2F1, MED11, TNFRSF11B, C1QBP, TAF10, SNAI2, TFRC, SIRT1, TGFB2, DDR1, H4C1, MED17, PFDN5, RPTOR, TP53BP1, NFE2L2, VEGFA, LNPEP, IGFBP3, HABP4, ZFHX3, CXCL12, FGFR1, EPAS1, HDAC9, PLAT, L3MBTL1, LMO4, PLSCR1, PLAU, SMAD7, SFRP1, H3-3A, MLLT10, ENPP2, ENO1, SERPINE1, CEL, JUN, GNAS, TMPRSS2, SLC11A2, MET, ACTN4, GDF15, NAA15, APOE, NFKBIA, SMAD3, IDE, HDAC4, MED19, MYC, EPN1, GATA2, TRIB1, FZD1, WDR1, CITED2, BRCA1, TAF1B, IL6, NOTCH2, ETS1, LGALS3, GLIPR1, STAT1, ITGA6, CREM, ZSCAN32, PLAUR, TFAP2A, FGF2, SMAD9, COL18A1, ATF3, NOTCH3, PLA2G3, APBB2, PITX2, ZNF24, SAP30, ACVR1B, CENPF, NODAL, FAS, SUPT4H1, CDH8, BMP2, PRKDC, IL6ST, JUP, TFDP1, ETS2, CER1, FGF4, ALDOA, MITF, GTF2H3, NR3C1, EGFR, FN1, TTN, NPPB, LIFR, KITLG, CCN1, SNCA, CCNH, SERPINI1, ITGAV, FST, CCL2, PEBP1, NRP1, INHBE, KIT, TAF9B, IGSF5

Column: peerj-02-618-s005.xlsx-E_C_S_EC-Official_Gene_Symbol
Genes (92): HMGB1, FST, EGFR, GDF15, GNAS, FGFR1, IDE, CEL, PLAT, ACTN4, COL11A1, BDNF, TGFB2, APOE, PLXNB1, LGALS3, ABCG2, CD44, CCL26, BMP2, NOTCH3, H4C1, HABP4, IGSF5, NPPB, SERPINI1, CXCL12, FSTL1, ENPP2, WIF1, FGFR4, SNCA, C1QBP, LAMA1, INHBA, MET, TEK, ACVR1B, TFRC, IL6, COL1A1, PLAU, TMPRSS2, PLA2G3, FGF2, CER1, ITGAV, H3-3A, IL6ST, ENO1, GLIPR1, CALCA, TNFSF11, JAM3, FZD1, GPX7, SFRP1, NRP1, KIT, KLKB1, NOTCH2, CCN1, LNPEP, INHBE, LAMA4, ERBB3, CCL2, TGFB1, FGF4, KITLG, FAS, FN1, DDR1, WDR1, CDH8, IGFBP3, COL18A1, ALDOA, ADM, SERPINE1, TTN, SLC11A2, THBS1, PEBP1, DMD, FLT1, ITGA6, LIFR, TNFRSF11B, PLAUR, NODAL, VEGFA
